Source: Rummagene, which extracts columns of genes from supplementary tables. Genes are given as human symbols even where the study used another organism, and not in the table's order.

Genes (7): CSRP3 TNNI3 MYBPC3 MYH7 TTR TNNT2 PTPN11
Column: genes-16-01100.nxml-Table_A1-Gene

Paper: PMC12469949
